Source: Rummagene, which extracts columns of genes from supplementary tables. Genes are given as human symbols even where the study used another organism, and not in the table's order.

Genes (170): ADGRE5 ADRB1 ADRB2 ADRB3 AGTR1 AGTR2 APLNR AVPR2 BRS3 C5AR1 CALCR CASR CCKAR CCKBR CCR1 CCR10 CCR2 CCR3 CCR4 CCR5 CCR6 CCR7 CCR8 CCR9 CNR1 CNR2 CRHR1 CRHR2 CXCR1 CXCR2 CXCR3 CXCR4 CXCR5 CXCR6 DRD1 DRD2 DRD3 DRD4 DRD5 EDNRA EDNRB FFAR1 FFAR2 FFAR3 FFAR4 FPR1 FPR2 FPR3 FSHR FZD2 FZD3 FZD4 FZD6 FZD7 FZD9 GALR1 GALR2 GALR3 GHRHR GHSR GIPR GLP1R GLRA2 GNRHR GPER1 GPR12 GPR17 GPR18 GPR20 GPR22 GPR26 GPR27 GPR3 GPR31 GPR33 GPR34 GPR37 GPR39 GPR4 GPR55 GPR6 GPR68 GPR75 GPR78 GPR84 GRM1 GRM2 GRM3 GRM4 GRM5 GRM6 GRM7 GRM8 GRPR HCAR1 HCAR2 HCAR3 HCRTR1 HRH1 HRH2 HRH3 HRH4 LPAR1 LPAR2 LPAR3 LPAR4 LPAR5 LPAR6 MAS1 MC2R MC3R MC4R MC5R MCHR1 MCHR2 MRGPRX1 MRGPRX2 MRGPRX3 MRGPRX4 NAT8 NMBR NMUR1 NMUR2 NPFFR1 NPFFR2 NPSR1 NPY1R NPY2R NPY4R NPY5R NTSR2 OPN4 OPN5 OPRD1 OPRK1 OPRM1 OXER1 OXGR1 P2RY1 P2RY13 P2RY14 P2RY2 P2RY4 P2RY6 PTAFR PTH1R QRFPR RXFP1 RXFP2 S1PR1 S1PR2 S1PR3 S1PR4 S1PR5 SMO SSR1 SSR2 SSR3 SSR4 TAAR1 TACR1 TACR2 TACR3 TADA2A TADA2B TFRC TSHR VIPR1 VIPR2 XCR1
Column: 41586_2023_5789_MOESM3_ESM.xlsx-Figure_5A-Receptor; 41586_2023_5789_MOESM3_ESM.xlsx-Extended_Data_Figure_9A-Receptor

Genes (169): ADRB1 ADRB2 ADRB3 AGTR1 AGTR2 APLNR AVPR2 BRS3 C5AR1 CALCR CASR CCKAR CCKBR CCR1 CCR10 CCR2 CCR3 CCR4 CCR5 CCR6 CCR7 CCR8 CCR9 CNR1 CNR2 CRHR1 CRHR2 CXCR1 CXCR2 CXCR3 CXCR4 CXCR5 CXCR6 DRD1 DRD2 DRD3 DRD4 DRD5 EDNRA EDNRB FFAR1 FFAR2 FFAR3 FFAR4 FPR1 FPR2 FPR3 FSHR FZD2 FZD3 FZD4 FZD6 FZD7 FZD9 GALR1 GALR2 GALR3 GHRHR GHSR GIPR GLP1R GLRA2 GNRHR GPER1 GPR12 GPR17 GPR18 GPR20 GPR22 GPR26 GPR27 GPR3 GPR31 GPR33 GPR34 GPR37 GPR39 GPR4 GPR55 GPR6 GPR68 GPR75 GPR78 GPR84 GRM1 GRM2 GRM3 GRM4 GRM5 GRM6 GRM7 GRM8 GRPR HCAR1 HCAR2 HCAR3 HCRTR1 HRH1 HRH2 HRH3 HRH4 LPAR1 LPAR2 LPAR3 LPAR4 LPAR5 LPAR6 MAS1 MC2R MC3R MC4R MC5R MCHR1 MCHR2 MRGPRX1 MRGPRX2 MRGPRX3 MRGPRX4 NAT8 NMBR NMUR1 NMUR2 NPFFR1 NPFFR2 NPSR1 NPY1R NPY2R NPY4R NPY5R NTSR2 OPN4 OPN5 OPRD1 OPRK1 OPRM1 OXER1 OXGR1 P2RY1 P2RY13 P2RY14 P2RY2 P2RY4 P2RY6 PTAFR PTH1R QRFPR RXFP1 RXFP2 S1PR1 S1PR2 S1PR3 S1PR4 S1PR5 SMO SSR1 SSR2 SSR3 SSR4 TAAR1 TACR1 TACR2 TACR3 TADA2A TADA2B TFRC TSHR VIPR1 VIPR2 XCR1
Column: 41586_2023_5789_MOESM3_ESM.xlsx-Figure_5F-Receptor

Genes (5): ADRB1 ADRB2 CHRM1 CNR1 DRD1
Column: 41586_2023_5789_MOESM3_ESM.xlsx-Extended_Data_Figure_8I-Unnamed_0; 41586_2023_5789_MOESM3_ESM.xlsx-Extended_Data_Figure_8J-Unnamed_0; 41586_2023_5789_MOESM3_ESM.xlsx-Extended_Data_Figure_8K-Unnamed_0; 41586_2023_5789_MOESM3_ESM.xlsx-Extended_Data_Figure_8L-Unnamed_0; 41586_2023_5789_MOESM3_ESM.xlsx-Extended_Data_Figure_8M-Unnamed_0

Genes (139): ADGRE5 AGTR1 AGTR2 APLNR BRS3 C5AR1 CALCR CASR CCR1 CCR10 CCR2 CCR3 CCR4 CCR5 CCR6 CCR7 CCR8 CCR9 CNR2 CRHR1 CRHR2 CXCR1 CXCR2 CXCR3 CXCR4 CXCR5 CXCR6 EDNRA EDNRB FFAR1 FFAR2 FFAR3 FPR1 FPR2 FPR3 FSHR FZD2 FZD3 FZD4 FZD6 FZD7 FZD9 GALR1 GALR2 GALR3 GHRHR GHSR GIPR GLP1R GLRA2 GNRHR GPER1 GPR12 GPR17 GPR18 GPR20 GPR3 GPR31 GPR33 GPR34 GPR37 GPR4 GPR55 GPR6 GPR68 GRM1 GRM2 GRM3 GRM4 GRM5 GRM6 GRM7 GRM8 GRPR HCAR1 HCAR2 HCAR3 HRH2 LPAR1 LPAR2 LPAR3 LPAR4 LPAR5 LPAR6 MAS1 MC2R MC3R MC4R MC5R MCHR1 MCHR2 MRGPRX1 MRGPRX2 MRGPRX3 MRGPRX4 NAT8 NMBR NMUR2 NPFFR1 NPFFR2 NPY1R NPY2R NPY4R OPN4 OPN5 OPRD1 OPRK1 OPRM1 OXER1 OXGR1 P2RY1 P2RY13 P2RY14 P2RY2 P2RY4 P2RY6 PTAFR PTH1R QRFPR RXFP1 RXFP2 S1PR1 S1PR2 S1PR3 S1PR4 S1PR5 SMO SSR1 SSR2 SSR3 SSR4 TAAR1 TACR1 TACR2 TACR3 TSHR VIPR1 VIPR2 XCR1
Column: 41586_2023_5789_MOESM3_ESM.xlsx-Extended_Data_Figure_9B-Unnamed_0

Genes (61): ADRB1 ADRB2 AGTR1 APLNR AVPR2 C5AR1 CALCR CCKAR CCR5 CCR6 CNR1 CNR2 CRHR1 CRHR2 CXCR2 CXCR4 CXCR5 DRD1 DRD2 DRD5 EDNRA FFAR2 FFAR3 FFAR4 GHSR GIPR GLP1R GLP2R GLRA2 GNRHR GPR39 GPR4 GPR68 GPR84 GRM2 GRM4 GRM5 GRM6 GRM8 HCAR2 HCAR3 HRH1 HRH2 LPAR1 LPAR2 MC3R MC4R NPFFR1 NPFFR2 NPY1R NPY5R OPRD1 OPRK1 OPRM1 P2RY2 PTH1R S1PR1 SSR2 TADA2A TADA2B VIPR1
Column: 41586_2023_5789_MOESM3_ESM.xlsx-Extended_Data_Figure_9E-Receptor; 41586_2023_5789_MOESM3_ESM.xlsx-Extended_Data_Figure_9F-Receptor; 41586_2023_5789_MOESM3_ESM.xlsx-Extended_Data_Figure_9G-Receptor

Genes (88): ADRB1 ADRB2 ADRB3 AGTR1 APLNR AVPR2 CCKAR CCKBR CNR1 CNR2 DRD1 DRD2 DRD3 DRD4 DRD5 EDNRA EDNRB FFAR1 FFAR2 FFAR3 FFAR4 FPR1 FPR2 GALR1 GALR2 GALR3 GHSR GIPR GNRHR GPR17 GPR34 GPR35 GPR55 GPR84 GRPR HCRTR1 HRH1 HRH2 HRH3 HRH4 LPAR1 LPAR2 LPAR3 LPAR4 LPAR5 LPAR6 MC3R MC4R MC5R MCHR1 MCHR2 MRGPRX1 MRGPRX2 NMBR NMUR1 NMUR2 NPFFR1 NPFFR2 OPRD1 OPRK1 OPRM1 OXGR1 P2RY1 P2RY10 P2RY12 P2RY13 P2RY14 P2RY2 P2RY4 P2RY6 PRLHR PTAFR PTH1R PTH2R S1PR1 S1PR2 S1PR3 S1PR5 SSR1 SSR2 SSR3 SSR4 TACR1 TACR2 TACR3 TADA2A TADA2B TFRC
Column: 41586_2023_5789_MOESM3_ESM.xlsx-Extended_Data_Figure_9H-Receptor; 41586_2023_5789_MOESM3_ESM.xlsx-Extended_Data_Figure_9I-Receptor; 41586_2023_5789_MOESM3_ESM.xlsx-Extended_Data_Figure_9J-Receptor

Paper: PMC10033409
